Paper: PMC10130005
Gene lists read by software from the paper's tables and supplementary files (Rummagene). Names were converted to human gene symbols, whatever the organism studied; row order is not kept.

Column: 41598_2022_Article_23743.nxml--Gene_symbol
Caption: in an average mapping rate of 86%. EdgeR analysis resulted in the identification of **2**  Differentially expressed mRNA in the testes of Holstein–Friesian dairy bull calves fed differentially up to 12 weeks of ageMCF2TRPM5CPCDH13TNFSF18TFCYP26B1C1QTNF1SEMA5BNT5EHRADPRHL1NTRK1PLEKHD1SPINLW1
Genes (15): ADPRHL1 C1QTNF1 CDH13 CP CYP26B1 EPPIN HR MCF2 NT5E NTRK1 PLEKHD1 SEMA5B TF TNFSF18 TRPM5
